Paper: PMC2667537
Source: Rummagene, which extracts columns of genes from supplementary tables. Genes are given as human symbols even where the study used another organism, and not in the table's order.

Column: 1471-2407-9-93-S1.xls-Tabelle1-Unnamed_5
Caption: all samples were included. The adenomas formed one group in the cluster analysis (figure **1**)  Additional file 1List of genes with a fold change >5 or <-5, and a p-value < 0,05. SDAd/SDCa_FC is the fold change of the gene expression in follicular thyroid adenoma (FTA) in relation to follicular thyroid carcinoma (FTC). SDAd/SDCami_FC is the fold change of the gene expression in FTA in relation to minimal invasive FTC. QPRT is the only gene in this list which is upregulated in FTC, the other genes are downregulated in FTC  Click here for file
Genes (18): CHRDL1, COLEC12, CRLF1, DPT, GPC3, HBB, IGF2, JUNB, MAB21L1, MYL4, ODAM, OMD, PTGS2, QPRT, S100A8, S100A9, SELE, SRPX
